Paper: PMC11840516
Source: Rummagene, which extracts columns of genes from supplementary tables. Genes are given as human symbols even where the study used another organism, and not in the table's order.

Column: main.nxml-Table_2-GeneName
Genes (19): AFF1, ANKRD12, ANXA4, CAPRIN1, CDK13, DDX17, ERBIN, FBXL5, HECTD1, HPCAL1, NEK6, PDE8A, PDIA3, PDK1, PRELID2, PRMT5, SOD2, ZBTB44, ZNF532

Column: main.nxml-Table_3-Expression; main.nxml-Table_3-Gene_Type
Genes (8): CD4, EGFR, FN1, IL6, ITGAM, MYC, PTPRC, STAT1
